Paper: PMC9986671 (part 32 of 57)
Source: Rummagene, which extracts columns of genes from supplementary tables. Genes are given as human symbols even where the study used another organism, and not in the table's order.

Column: 41598_2023_30892_MOESM3_ESM.xlsx-GSE44770-Unnamed_466
Caption: infection (Fig. 1a and Supplementary 1). Pathway Analysis of upregulated genes showed AGE-RAGE and p5**3**  Supplementary Information 3
Genes (19): AEBP1 ARL6IP1 DENND4B DYNC2I2 ESCO1 INSIG2 KTN1 MYH9 NOTCH4 RALGPS2 SLC44A1 SPRED1 TBX20 TNIP3 TPP1 TULP1 VAV3 ZNF365 ZNF608

Column: 41598_2023_30892_MOESM3_ESM.xlsx-GSE44770-Unnamed_467
Caption: infection (Fig. 1a and Supplementary 1). Pathway Analysis of upregulated genes showed AGE-RAGE and p5**3**  Supplementary Information 3
Genes (19): ACSL1 APBB1IP CD7 CITED4 COCH DBP EDN1 FTH1 HAGH HIPK2 ITPR3 PPP2R2A RHOBTB2 RNF185 SLIT1 TIGD6 TMED4 UBE2B UBR5

Column: 41598_2023_30892_MOESM3_ESM.xlsx-GSE44770-Unnamed_468
Caption: infection (Fig. 1a and Supplementary 1). Pathway Analysis of upregulated genes showed AGE-RAGE and p5**3**  Supplementary Information 3
Genes (19): ANKRD6 CYFIP2 ELMOD2 EPS8L1 ITPKB LDAF1 LIMD1 NUP155 PHETA1 PTOV1 RAB20 RAB5A RALA RHOG RPS17 RPS6KA2 YWHAG ZFP57 ZNF787

Column: 41598_2023_30892_MOESM3_ESM.xlsx-GSE44770-Unnamed_469
Caption: infection (Fig. 1a and Supplementary 1). Pathway Analysis of upregulated genes showed AGE-RAGE and p5**3**  Supplementary Information 3
Genes (18): ABI1 ABL1 ACSL3 BNIP2 CD300LG EIF4G1 P2RY2 PRMT8 RHOH RPS16 RPS6KA1 SERPINE1 SLC2A13 SRGN UBE2C UBR5 USP12 XPO4

Column: 41598_2023_30892_MOESM3_ESM.xlsx-GSE44770-Unnamed_470
Caption: infection (Fig. 1a and Supplementary 1). Pathway Analysis of upregulated genes showed AGE-RAGE and p5**3**  Supplementary Information 3
Genes (18): ANKRD10 ARPC5L CBFA2T3 CDYL2 DPF3 MCL1 MKKS MTF1 P2RY1 PHF12 RAD9A RNF141 RPL18A RRBP1 RUNX1 TAS1R3 TOP3A ZNF800

Column: 41598_2023_30892_MOESM3_ESM.xlsx-GSE44770-Unnamed_471
Caption: infection (Fig. 1a and Supplementary 1). Pathway Analysis of upregulated genes showed AGE-RAGE and p5**3**  Supplementary Information 3
Genes (19): AP1M1 AP3B1 BTRC CARHSP1 CBL CIT ECD FLAD1 HCLS1 MCM7 NOAZFP RAB33A RBM14 SLC13A5 SRGAP3 STMN3 TMED2 TTC14 ZNF782

Column: 41598_2023_30892_MOESM3_ESM.xlsx-GSE44770-Unnamed_472
Caption: infection (Fig. 1a and Supplementary 1). Pathway Analysis of upregulated genes showed AGE-RAGE and p5**3**  Supplementary Information 3
Genes (18): ADD1 CHRM3 CNOT10 EIF2B4 GLUL ITPKC JAZF1 MCL1 OR1D2 PPP2R1A RHOF SLC15A4 SLC4A1 TMED7 TMEM131L USP49 VAV2 ZC3H4

Column: 41598_2023_30892_MOESM3_ESM.xlsx-GSE44770-Unnamed_473
Caption: infection (Fig. 1a and Supplementary 1). Pathway Analysis of upregulated genes showed AGE-RAGE and p5**3**  Supplementary Information 3
Genes (19): ADARB1 BOLA3 CHEK2 CLDN10 DDX55 EYA2 IL17RD IL1R1 JDP2 MAPK9 PLCB4 RAB3C RALGPS1 SKIL TIMM44 TRAPPC5 TUB UVRAG WDR4

Column: 41598_2023_30892_MOESM3_ESM.xlsx-GSE44770-Unnamed_474
Caption: infection (Fig. 1a and Supplementary 1). Pathway Analysis of upregulated genes showed AGE-RAGE and p5**3**  Supplementary Information 3
Genes (19): ATP2B2 B3GNT8 CAD CD164 CHEK1 CTNND1 ENG ENO1 ERICH1 EXOC4 FANCC KRT2 MCL1 P2RX5 PTBP1 RRAGD SUPT5H ZDHHC14 ZYG11B

Column: 41598_2023_30892_MOESM3_ESM.xlsx-GSE44770-Unnamed_475
Caption: infection (Fig. 1a and Supplementary 1). Pathway Analysis of upregulated genes showed AGE-RAGE and p5**3**  Supplementary Information 3
Genes (19): ADARB2 CKAP2 CLSTN1 DNAJA4 FAM20B GAS2 LEPROTL1 MOAP1 NME7 PARP2 SEPHS2 SERAC1 SF3B4 SLC11A2 SYNJ2 SYT7 TBX19 TMEM132E VDAC3

Column: 41598_2023_30892_MOESM3_ESM.xlsx-GSE44770-Unnamed_476
Caption: infection (Fig. 1a and Supplementary 1). Pathway Analysis of upregulated genes showed AGE-RAGE and p5**3**  Supplementary Information 3
Genes (19): ASNS B3GNT2 BNIP2 CLDND1 CLK1 COG2 EXOC6 GPATCH8 IZUMO1 MAB21L1 NEIL1 OXSR1 PGPEP1 REST RHOU SCRT1 SLC37A1 SOX4 TNC

Column: 41598_2023_30892_MOESM3_ESM.xlsx-GSE44770-Unnamed_477
Caption: infection (Fig. 1a and Supplementary 1). Pathway Analysis of upregulated genes showed AGE-RAGE and p5**3**  Supplementary Information 3
Genes (19): ACSL5 AHNAK APPBP2 ARL6IP6 DCK GAS7 HEG1 IRS2 LSM4 MAPRE2 NUB1 PFN1 PRIM2 REEP5 SBK1 SLC37A3 SPEN TLL2 TNK2

Column: 41598_2023_30892_MOESM3_ESM.xlsx-GSE44770-Unnamed_478
Caption: infection (Fig. 1a and Supplementary 1). Pathway Analysis of upregulated genes showed AGE-RAGE and p5**3**  Supplementary Information 3
Genes (19): AHR ANKRD55 ASNS ATE1 CSPP1 DRC9 FANCG GNB2 GPR37L1 HS6ST3 P4HA2 PALM2AKAP2 RPL10 SLC20A1 SOX5 TNPO2 TWF1 VIP ZDHHC14

Column: 41598_2023_30892_MOESM3_ESM.xlsx-GSE44770-Unnamed_479
Caption: infection (Fig. 1a and Supplementary 1). Pathway Analysis of upregulated genes showed AGE-RAGE and p5**3**  Supplementary Information 3
Genes (18): AKAP1 AKAP5 BCL3 COPS6 ETV5 FRAT1 FXR1 MYT1L NIBAN1 PLA2G12A RHEB RPL10A SELENOP STMN1 TIPIN TTC13 UBE2N VAV2

Column: 41598_2023_30892_MOESM3_ESM.xlsx-GSE44770-Unnamed_480
Caption: infection (Fig. 1a and Supplementary 1). Pathway Analysis of upregulated genes showed AGE-RAGE and p5**3**  Supplementary Information 3
Genes (19): ADNP2 AOAH CDH9 CNOT7 CREB3 ESCO1 FAHD1 GPX1 IL15RA ITPRID2 LYZL4 PDPN PLEKHM2 REEP3 RUNX3 STMN2 STT3A UGCG UGDH

Column: 41598_2023_30892_MOESM3_ESM.xlsx-GSE44770-Unnamed_481
Caption: infection (Fig. 1a and Supplementary 1). Pathway Analysis of upregulated genes showed AGE-RAGE and p5**3**  Supplementary Information 3
Genes (18): CDC50A CDH8 CDK5 COG1 FGD2 HLA-A KIAA0513 MAP4K4 P4HA3 REEP6 RPL13A RUNX1 SFPQ STMN3 STN1 STXBP5 TM9SF3 ZDHHC20

Column: 41598_2023_30892_MOESM3_ESM.xlsx-GSE44770-Unnamed_482
Caption: infection (Fig. 1a and Supplementary 1). Pathway Analysis of upregulated genes showed AGE-RAGE and p5**3**  Supplementary Information 3
Genes (19): ADARB2 AFG3L2 CHN2 FCHSD2 ICA1L JMJD6 LMNA MRPL58 NPEPPS POLM RAB5A RHEB RNF182 RPL37 SCD5 TAF4B TIAM2 VASP ZFP91

Column: 41598_2023_30892_MOESM3_ESM.xlsx-GSE44770-Unnamed_483
Caption: infection (Fig. 1a and Supplementary 1). Pathway Analysis of upregulated genes showed AGE-RAGE and p5**3**  Supplementary Information 3
Genes (19): AFG3L2 ATP6V1B2 BCL2L1 BNIP3 BRD7 FGF7 FNBP1L GALNT17 JUNB MXD1 NUS1 REEP3 RPS3 SORBS1 SPIRE2 TIAM1 UBTD1 WIPI1 ZDHHC21

Column: 41598_2023_30892_MOESM3_ESM.xlsx-GSE44770-Unnamed_484
Caption: infection (Fig. 1a and Supplementary 1). Pathway Analysis of upregulated genes showed AGE-RAGE and p5**3**  Supplementary Information 3
Genes (19): ATG4B BCL3 BMPR2 BOLA3 CMTM6 DNAL4 FAH GADD45B GDPD5 GLDN GPR158 IER5 IPO9 KATNAL1 METTL6 NBL1 NES PATL1 RPL17

Column: 41598_2023_30892_MOESM3_ESM.xlsx-GSE44770-Unnamed_485
Caption: infection (Fig. 1a and Supplementary 1). Pathway Analysis of upregulated genes showed AGE-RAGE and p5**3**  Supplementary Information 3
Genes (19): ARID3A BRD4 CDH2 CIAO2A CRYZL1 DIDO1 DNAAF10 GRHL2 IER2 MAP4K4 MXD4 PTP4A2 PURB SF3B1 SIAH2 SLC22A3 ZC3H4 ZFPM2 ZNF536

Column: 41598_2023_30892_MOESM3_ESM.xlsx-GSE44770-Unnamed_486
Caption: infection (Fig. 1a and Supplementary 1). Pathway Analysis of upregulated genes showed AGE-RAGE and p5**3**  Supplementary Information 3
Genes (18): ADPGK ALDH7A1 DEK DNAJC8 GRB14 H2AC25 MGMT NFYB PFN1 PLXNB1 PRKCI PURA RERE SF3A1 SLC35D3 TERF2IP TRERF1 ZMIZ1

Column: 41598_2023_30892_MOESM3_ESM.xlsx-GSE44770-Unnamed_487
Caption: infection (Fig. 1a and Supplementary 1). Pathway Analysis of upregulated genes showed AGE-RAGE and p5**3**  Supplementary Information 3
Genes (19): ACVR2B CSNK1A1 GSTA4 MACF1 MGST1 OCEL1 PRR7 SERINC1 SUSD1 TCIRG1 TPK1 TRH TUBB3 TWIST2 UNC13A USP15 ZDHHC18 ZNF512 ZXDC

Column: 41598_2023_30892_MOESM3_ESM.xlsx-GSE44770-Unnamed_488
Caption: infection (Fig. 1a and Supplementary 1). Pathway Analysis of upregulated genes showed AGE-RAGE and p5**3**  Supplementary Information 3
Genes (19): ACVR2A C1GALT1 CNOT8 DAPK1 DDX49 DUSP12 GRB10 GSR GYPC LAPTM5 LCORL NBR1 PDPR PLCE1 STAG1 STC2 STOML1 TWIST1 ZNF768

Column: 41598_2023_30892_MOESM3_ESM.xlsx-GSE44770-Unnamed_489
Caption: infection (Fig. 1a and Supplementary 1). Pathway Analysis of upregulated genes showed AGE-RAGE and p5**3**  Supplementary Information 3
Genes (18): ADGRB2 CEP170 CNIH3 CRHR1 CYP1B1 GTF2H1 H3C7 NEUROG1 PHLDA1 PIH1D1 PLEKHH3 PRR3 SORBS2 TSHZ2 UBTD1 USP10 WEE1 ZZZ3

Column: 41598_2023_30892_MOESM3_ESM.xlsx-GSE44770-Unnamed_490
Caption: infection (Fig. 1a and Supplementary 1). Pathway Analysis of upregulated genes showed AGE-RAGE and p5**3**  Supplementary Information 3
Genes (18): ARMC9 BANP BASP1 DNMT3B ELP3 FKBPL PINX1 PNKP REST RPAP1 RPL38 RPS20 SERAC1 SORBS1 STXBP5 TENT5C WBP2 WWP2

Column: 41598_2023_30892_MOESM3_ESM.xlsx-GSE44770-Unnamed_491
Caption: infection (Fig. 1a and Supplementary 1). Pathway Analysis of upregulated genes showed AGE-RAGE and p5**3**  Supplementary Information 3
Genes (19): ADAR AGBL5 ANKRD44 DCAF1 DCP1B DHRS3 HGFAC NFYB PDZK1IP1 PHACTR1 RAB21 RAD9A ROPN1L SACS SCD SCRIB STXBP6 TRPM1 ZRSR2

Column: 41598_2023_30892_MOESM3_ESM.xlsx-GSE44770-Unnamed_492
Caption: infection (Fig. 1a and Supplementary 1). Pathway Analysis of upregulated genes showed AGE-RAGE and p5**3**  Supplementary Information 3
Genes (18): CC2D1B CCDC50 CHGB DDX20 GPT2 HMGB1 HSPBAP1 INPP5A KTN1 MSTO1 PF4 PLEKHF2 PRKCA RAB11A RFC5 SIRPA SUSD1 TOMM70

Column: 41598_2023_30892_MOESM3_ESM.xlsx-GSE44770-Unnamed_493
Caption: infection (Fig. 1a and Supplementary 1). Pathway Analysis of upregulated genes showed AGE-RAGE and p5**3**  Supplementary Information 3
Genes (19): CA13 CHD2 CMKLR1 DERA DIDO1 HIPK2 INPP5D MPHOSPH9 PARVA PHACTR4 PLEKHG3 SEMA6D SORBS1 SSBP2 TOB2 TRAM1 TUSC2 WDR81 ZNF507

Column: 41598_2023_30892_MOESM3_ESM.xlsx-GSE44770-Unnamed_494
Caption: infection (Fig. 1a and Supplementary 1). Pathway Analysis of upregulated genes showed AGE-RAGE and p5**3**  Supplementary Information 3
Genes (19): ADAMTS7 AHCTF1 CLCN2 DAPK1 FYCO1 GPX4 HECTD3 KRT18 LMO4 MAGI3 MLH1 PRKD2 PROS1 RNF13 SMTN SNAP91 STXBP5 TAF3 TM9SF2

Column: 41598_2023_30892_MOESM3_ESM.xlsx-GSE44770-Unnamed_495
Caption: infection (Fig. 1a and Supplementary 1). Pathway Analysis of upregulated genes showed AGE-RAGE and p5**3**  Supplementary Information 3
Genes (19): ARID5B CLIC4 DNMT3A GRHL1 IFT52 MBTPS2 NFIA PARL PLEKHG2 PRKCE PTPRN2 QPCT RAB24 RNF14 RNPS1 RPS6 SIM2 UBA52 UBP1

Column: 41598_2023_30892_MOESM3_ESM.xlsx-GSE44770-Unnamed_496
Caption: infection (Fig. 1a and Supplementary 1). Pathway Analysis of upregulated genes showed AGE-RAGE and p5**3**  Supplementary Information 3
Genes (18): AMT BCL11A CDYL CKAP2L DAZAP1 DLC1 DNAJB9 IPMK KBTBD2 NFIB PLPBP PRKCA PTBP1 RASD1 RPS20 SLC44A5 TSPYL4 YWHAQ

Column: 41598_2023_30892_MOESM3_ESM.xlsx-GSE44770-Unnamed_497
Caption: infection (Fig. 1a and Supplementary 1). Pathway Analysis of upregulated genes showed AGE-RAGE and p5**3**  Supplementary Information 3
Genes (16): ARMC8 ATP1B1 CAPZA2 CHSY1 CTDSPL IPO8 NFIC RBBP6 ROBO2 RPL7A RPS24 SIGLEC12 SLC44A1 TPM1 UQCRFS1 ZNF398

Column: 41598_2023_30892_MOESM3_ESM.xlsx-GSE44770-Unnamed_498
Caption: infection (Fig. 1a and Supplementary 1). Pathway Analysis of upregulated genes showed AGE-RAGE and p5**3**  Supplementary Information 3
Genes (18): ADRA2A AIP CITED1 DCP1B DGKG DYNC1LI1 IFT57 KBTBD7 MAEA OLA1 PYCR2 RSBN1 SEC11C SGCB TAF1C WIPI2 ZNF354A ZNF397

Column: 41598_2023_30892_MOESM3_ESM.xlsx-GSE44770-Unnamed_499
Caption: infection (Fig. 1a and Supplementary 1). Pathway Analysis of upregulated genes showed AGE-RAGE and p5**3**  Supplementary Information 3
Genes (18): BCAN CDC42SE1 CFL1 CITED4 COL18A1 CYRIA DNAJC1 GALNT10 KBTBD8 MLXIP MXI1 MYCN PARVB PGD PTBP2 SULT4A1 ZMYM2 ZNF524

Column: 41598_2023_30892_MOESM3_ESM.xlsx-GSE44770-Unnamed_500
Caption: infection (Fig. 1a and Supplementary 1). Pathway Analysis of upregulated genes showed AGE-RAGE and p5**3**  Supplementary Information 3
Genes (18): ANKRD13A COL4A2 DET1 DNAJC7 FBL LRIG2 MAP1B PLEKHG3 RAB32 RAD50 SLC35F1 SPPL2A TFDP1 TRARG1 TRERF1 XPC YWHAG ZNF800

Column: 41598_2023_30892_MOESM3_ESM.xlsx-GSE44770-Unnamed_501
Caption: infection (Fig. 1a and Supplementary 1). Pathway Analysis of upregulated genes showed AGE-RAGE and p5**3**  Supplementary Information 3
Genes (18): ARHGDIB ATP8A1 CLIC4 CTDSP2 GPX1 INSIG2 LDHB MAPK6 MEOX2 PGGHG POLR3A PRKD1 RBM14 TATDN3 TBL1XR1 TSC22D4 TST UBAC1

Column: 41598_2023_30892_MOESM3_ESM.xlsx-GSE44770-Unnamed_502
Caption: infection (Fig. 1a and Supplementary 1). Pathway Analysis of upregulated genes showed AGE-RAGE and p5**3**  Supplementary Information 3
Genes (18): ASTN1 CCDC88B CDV3 CLASP1 COTL1 CTDSP1 DOCK11 ELMO1 GALR3 IGFBP4 ITPR2 PLEKHG2 PLPP3 POLR3C PRPF19 RBM15 RTL4 TUSC3

Column: 41598_2023_30892_MOESM3_ESM.xlsx-GSE44770-Unnamed_503
Caption: infection (Fig. 1a and Supplementary 1). Pathway Analysis of upregulated genes showed AGE-RAGE and p5**3**  Supplementary Information 3
Genes (17): ABHD5 ANKRD44 CA14 CLDN23 CTDSP2 DGKB KIAA0586 PARP11 POLR1D PRDX1 RFC1 S100PBP SLC22A17 TATDN2 TBP TPH2 TSC22D2

Column: 41598_2023_30892_MOESM3_ESM.xlsx-GSE44770-Unnamed_504
Caption: infection (Fig. 1a and Supplementary 1). Pathway Analysis of upregulated genes showed AGE-RAGE and p5**3**  Supplementary Information 3
Genes (17): ADCK1 AK5 ARHGEF17 ASXL2 ATF7IP CCDC42 CEBPA CEP70 CTBP2 CTNND2 EME2 PSPH RAB8A RPL13A TFEB VRK1 ZNF800

Column: 41598_2023_30892_MOESM3_ESM.xlsx-GSE44770-Unnamed_505
Caption: infection (Fig. 1a and Supplementary 1). Pathway Analysis of upregulated genes showed AGE-RAGE and p5**3**  Supplementary Information 3
Genes (17): ABCG5 ANP32E BTBD3 CTBP1 CTNND1 FEZF2 H2AC7 MTFR1 PRMT5 RANGAP1 RBM18 RHOF SMARCD1 ST3GAL2 VPS41 VRK3 WTAP

Column: 41598_2023_30892_MOESM3_ESM.xlsx-GSE44770-Unnamed_506
Caption: infection (Fig. 1a and Supplementary 1). Pathway Analysis of upregulated genes showed AGE-RAGE and p5**3**  Supplementary Information 3
Genes (18): ATP13A1 ATP1B3 CBFA2T3 CCDC43 DDX56 DGKZ ESD H4C8 IRS2 LMO4 MAPKAP1 NUFIP2 POLR1E RHEBL1 S100A11 STEAP2 TMED8 VAV3

Column: 41598_2023_30892_MOESM3_ESM.xlsx-GSE44770-Unnamed_507
Caption: infection (Fig. 1a and Supplementary 1). Pathway Analysis of upregulated genes showed AGE-RAGE and p5**3**  Supplementary Information 3
Genes (18): ABCG1 ATP1B3 CDYL CLU DDX52 EDN1 LCORL LUZP1 MTFR1 NEDD4L RNF41 SLC19A1 TAF13 TCERG1 TMCC2 TOP3A UBR5 UCHL5

Column: 41598_2023_30892_MOESM3_ESM.xlsx-GSE44770-Unnamed_508
Caption: infection (Fig. 1a and Supplementary 1). Pathway Analysis of upregulated genes showed AGE-RAGE and p5**3**  Supplementary Information 3
Genes (17): ABCG2 ATP1B1 CCDC40 EDN3 H4C4 IFNAR1 NME2 PHYHIPL PLXNA2 RAB33B RPE S100A10 SLC35B4 SLC8A1 SOS1 SPRY4 UTP18

Column: 41598_2023_30892_MOESM3_ESM.xlsx-GSE44770-Unnamed_509
Caption: infection (Fig. 1a and Supplementary 1). Pathway Analysis of upregulated genes showed AGE-RAGE and p5**3**  Supplementary Information 3
Genes (18): ACVRL1 CFP CSNK1G1 DDX50 GFRA2 H6PD HDAC4 IGFBP7 LEPROT NAP1L1 NFE2 PANK3 PDHB PRKN RPUSD4 TBL1XR1 ZCCHC8 ZDHHC13

Column: 41598_2023_30892_MOESM3_ESM.xlsx-GSE44770-Unnamed_510
Caption: infection (Fig. 1a and Supplementary 1). Pathway Analysis of upregulated genes showed AGE-RAGE and p5**3**  Supplementary Information 3
Genes (18): BTF3L4 CD164 CSF1R DNAJB6 ELMO1 FAM107B FAM234A GNS PLEKHH3 RAB1A RHOU RYR1 TTC19 TUT7 WDSUB1 YWHAZ ZDHHC14 ZNF143

Column: 41598_2023_30892_MOESM3_ESM.xlsx-GSE44770-Unnamed_511
Caption: infection (Fig. 1a and Supplementary 1). Pathway Analysis of upregulated genes showed AGE-RAGE and p5**3**  Supplementary Information 3
Genes (17): CEBPA COL18A1 CUL7 DNAJB1 DNASE1L3 EDC3 FBLN1 FIP1L1 GALR1 GOLGA2 NDFIP1 OSBPL8 PARP8 PJA2 PXK SNU13 USF2

Column: 41598_2023_30892_MOESM3_ESM.xlsx-GSE44770-Unnamed_512
Caption: infection (Fig. 1a and Supplementary 1). Pathway Analysis of upregulated genes showed AGE-RAGE and p5**3**  Supplementary Information 3
Genes (16): ALDOA ATP8B4 CBFB CD302 CEBPB CHEK2 FLRT1 H3-3A PJA1 PXN RBBP5 RIMS2 SLC20A1 SLC44A2 SOD1 STK4

Column: 41598_2023_30892_MOESM3_ESM.xlsx-GSE44770-Unnamed_513
Caption: infection (Fig. 1a and Supplementary 1). Pathway Analysis of upregulated genes showed AGE-RAGE and p5**3**  Supplementary Information 3
Genes (18): ABCG1 ADIPOR2 C2CD2 CALHM5 CCNA2 CEP70 GAS2L1 HDAC2 ITPR1 MAPRE2 MTHFR NOL7 RGS7BP RIMS1 SEPHS2 VPS54 WEE1 ZNF503

Column: 41598_2023_30892_MOESM3_ESM.xlsx-GSE44770-Unnamed_514
Caption: infection (Fig. 1a and Supplementary 1). Pathway Analysis of upregulated genes showed AGE-RAGE and p5**3**  Supplementary Information 3
Genes (18): CPSF6 CTNNAL1 CTTNBP2 EFNA4 ITPR2 LIMD2 LMBRD1 MACROD1 MAD2L1BP MAGEH1 MCCC2 PCDHA2 PLEKHH3 PURB RBBP7 REST SYNJ2 VGLL2

Column: 41598_2023_30892_MOESM3_ESM.xlsx-GSE44770-Unnamed_515
Caption: infection (Fig. 1a and Supplementary 1). Pathway Analysis of upregulated genes showed AGE-RAGE and p5**3**  Supplementary Information 3
Genes (18): ANKRD9 BCL6 CBX4 CEBPD CPT1A DTYMK GRB10 HIRA HMX2 IRF2BP2 LPP NDUFS7 PPIL1 PROM2 RHOBTB1 USP54 WASF3 XPNPEP3

Column: 41598_2023_30892_MOESM3_ESM.xlsx-GSE44770-Unnamed_516
Caption: infection (Fig. 1a and Supplementary 1). Pathway Analysis of upregulated genes showed AGE-RAGE and p5**3**  Supplementary Information 3
Genes (18): APBB2 ATP6V0E1 CHKA CLEC16A CPSF3 DENND3 EPM2AIP1 HMX1 KLF4 MACROD2 NFATC1 P4HA1 SPAG9 TAF6 TPR VGF ZDHHC20 ZFP36L1

Column: 41598_2023_30892_MOESM3_ESM.xlsx-GSE44770-Unnamed_517
Caption: infection (Fig. 1a and Supplementary 1). Pathway Analysis of upregulated genes showed AGE-RAGE and p5**3**  Supplementary Information 3
Genes (18): CSF2RB EEF1D GFER GYG1 HINT1 HOMER2 IDH1 PA2G4 PDHB PLXNA2 PTGER2 RCAN2 SEMA4B SLC20A1 SLC35H1 TAF4 TBL1X UBB

Column: 41598_2023_30892_MOESM3_ESM.xlsx-GSE44770-Unnamed_518
Caption: infection (Fig. 1a and Supplementary 1). Pathway Analysis of upregulated genes showed AGE-RAGE and p5**3**  Supplementary Information 3
Genes (18): ADIPOR1 AKAP8 ARRDC3 CBX2 CKLF DDX28 DVL2 FBXL14 GP2 HDAC6 KLF3 MAFG PODXL PTGER3 RANBP2 SH3PXD2A TLE4 WDR54

Column: 41598_2023_30892_MOESM3_ESM.xlsx-GSE44770-Unnamed_519
Caption: infection (Fig. 1a and Supplementary 1). Pathway Analysis of upregulated genes showed AGE-RAGE and p5**3**  Supplementary Information 3
Genes (17): AMIGO2 C1GALT1 COCH GOSR2 IDH2 KCMF1 KIF13A KLF2 LARGE1 LPIN2 MAFF MCCC1 NR1D1 PAFAH2 SAFB2 TCEAL8 ZFP36L2

Column: 41598_2023_30892_MOESM3_ESM.xlsx-GSE44770-Unnamed_520
Caption: infection (Fig. 1a and Supplementary 1). Pathway Analysis of upregulated genes showed AGE-RAGE and p5**3**  Supplementary Information 3
Genes (18): ASXL1 CAPZA2 CBX1 DCAF1 EIF4E3 ERMAP GDPD1 GP5 HNRNPL KLF5 MAGI1 MBTPS2 MRPS18C NSL1 PSMC3IP SLC15A3 STAP2 ZMAT4

Column: 41598_2023_30892_MOESM3_ESM.xlsx-GSE44770-Unnamed_521
Caption: infection (Fig. 1a and Supplementary 1). Pathway Analysis of upregulated genes showed AGE-RAGE and p5**3**  Supplementary Information 3
Genes (17): BRWD1 CD300LF COL14A1 CUX1 DCTN3 GDPD5 KLF8 LONRF2 PDZD7 POLR3B RAB23 RALGPS1 SLC6A5 TPD52 VWC2 XKR5 XRN2

Column: 41598_2023_30892_MOESM3_ESM.xlsx-GSE44770-Unnamed_522
Caption: infection (Fig. 1a and Supplementary 1). Pathway Analysis of upregulated genes showed AGE-RAGE and p5**3**  Supplementary Information 3
Genes (17): ANKRD6 CBX7 CTH DCPS MARCKS MCM9 NOL4 RAB24 RAB6A RBM4B SELENOT SPECC1 TRIP12 TTLL11 USP8 XKR7 ZNF133

Column: 41598_2023_30892_MOESM3_ESM.xlsx-GSE44770-Unnamed_523
Caption: infection (Fig. 1a and Supplementary 1). Pathway Analysis of upregulated genes showed AGE-RAGE and p5**3**  Supplementary Information 3
Genes (17): ADGRG5 ATP6V0D1 BTG2 CDK5R1 CSTF2T CYLD FGFR3 KLF9 LBH MAP2K4 MPZL2 NIN NKD1 OPN3 TGFB2 VAV3 ZNF747

Column: 41598_2023_30892_MOESM3_ESM.xlsx-GSE44770-Unnamed_524
Caption: infection (Fig. 1a and Supplementary 1). Pathway Analysis of upregulated genes showed AGE-RAGE and p5**3**  Supplementary Information 3
Genes (17): AP1M1 APOC1 CBX3 CLEC1A CUTA EPHX2 KLF9 MAP2K1 NDUFA10 NKD2 PAH POLR2H RANBP2 RHOH SLC3A2 SMG1 ZCCHC2

Column: 41598_2023_30892_MOESM3_ESM.xlsx-GSE44770-Unnamed_525
Caption: infection (Fig. 1a and Supplementary 1). Pathway Analysis of upregulated genes showed AGE-RAGE and p5**3**  Supplementary Information 3
Genes (17): ARHGAP28 ELL EPHX2 GJB5 GP1BA HMGCR INSM1 LRP11 MPDU1 NQO1 NT5E OPA1 POLR2L PPTC7 TBCEL TOMM20 TPT1

Column: 41598_2023_30892_MOESM3_ESM.xlsx-GSE44770-Unnamed_526
Caption: infection (Fig. 1a and Supplementary 1). Pathway Analysis of upregulated genes showed AGE-RAGE and p5**3**  Supplementary Information 3
Genes (17): BMPR1A CBLN1 CLCN3 DNAJC16 EGFLAM FKRP GALNT10 GLTP INTU MCL1 OGDH PHF20 RANBP3 RHOF SEMA6D SMAD6 WASHC3

Column: 41598_2023_30892_MOESM3_ESM.xlsx-GSE44770-Unnamed_527
Caption: infection (Fig. 1a and Supplementary 1). Pathway Analysis of upregulated genes showed AGE-RAGE and p5**3**  Supplementary Information 3
Genes (16): ACSF3 AVEN CBFA2T3 CCDC57 CD180 CEP170 CLTC EIF5A2 FPGS IFITM1 MTX2 NFKBIA PLCH2 RNF4 RPRML UVRAG

Column: 41598_2023_30892_MOESM3_ESM.xlsx-GSE44770-Unnamed_528
Caption: infection (Fig. 1a and Supplementary 1). Pathway Analysis of upregulated genes showed AGE-RAGE and p5**3**  Supplementary Information 3
Genes (17): ARHGAP23 BAMBI COTL1 CYP51A1 DIO2 GABRD IFITM2 PTDSS1 RNF5 SERAC1 SLC35B4 SPRED1 TJP1 TRAPPC4 VAV2 WDR41 XKR4

Column: 41598_2023_30892_MOESM3_ESM.xlsx-GSE44770-Unnamed_529
Caption: infection (Fig. 1a and Supplementary 1). Pathway Analysis of upregulated genes showed AGE-RAGE and p5**3**  Supplementary Information 3
Genes (16): AGPAT4 CAPRIN1 CDADC1 CPEB2 DUOX2 FAM20B FBXL15 HS6ST1 IFITM2 KBTBD6 SCAP SIX5 TKFC TMEM38A TRAPPC5 WASHC4

Column: 41598_2023_30892_MOESM3_ESM.xlsx-GSE44770-Unnamed_530
Caption: infection (Fig. 1a and Supplementary 1). Pathway Analysis of upregulated genes showed AGE-RAGE and p5**3**  Supplementary Information 3
Genes (17): ASXL1 AZI2 CDC42SE2 CKAP2L CMAS CSAD EFNA3 FRMD4B GRSF1 LHFPL3 NUP42 OSBPL2 POLD4 RBM6 SLC20A1 SOX2 TRPM7

Column: 41598_2023_30892_MOESM3_ESM.xlsx-GSE44770-Unnamed_531
Caption: infection (Fig. 1a and Supplementary 1). Pathway Analysis of upregulated genes showed AGE-RAGE and p5**3**  Supplementary Information 3
Genes (16): AKAP5 DIAPH3 FADD GLI1 LMO4 MACROH2A1 OTOP1 PLEKHG6 RAB10 RAB40C RPS19 SPPL2A TOM1L1 TOR1B ZMYND8 ZSCAN2

Column: 41598_2023_30892_MOESM3_ESM.xlsx-GSE44770-Unnamed_532
Caption: infection (Fig. 1a and Supplementary 1). Pathway Analysis of upregulated genes showed AGE-RAGE and p5**3**  Supplementary Information 3
Genes (16): ARID5A CUX1 FANCE FGFR2 GABRB3 H2AX HS6ST1 KCNAB1 LHFPL2 LYST MAN2B1 NUCKS1 POGLUT2 RALGDS RPS6KA1 VAPB

Column: 41598_2023_30892_MOESM3_ESM.xlsx-GSE44770-Unnamed_533
Caption: infection (Fig. 1a and Supplementary 1). Pathway Analysis of upregulated genes showed AGE-RAGE and p5**3**  Supplementary Information 3
Genes (17): AXIN1 DISC1 FGFR1 FGFR3 GRHL2 LSM4 PHF2 PLRG1 POLR3E PUS7 RAB31 RPS11 SOX2 TMEM143 TMEM186 TRA2A VAT1

Column: 41598_2023_30892_MOESM3_ESM.xlsx-GSE44770-Unnamed_534
Caption: infection (Fig. 1a and Supplementary 1). Pathway Analysis of upregulated genes showed AGE-RAGE and p5**3**  Supplementary Information 3
Genes (17): APOC1 DOCK5 FBL MXI1 NRSN1 PALB2 PDK1 PPP2R5A PTP4A1 RPS19 SLC35E3 TBL1XR1 TENT5C TNIK TRIM8 USP37 VWC2

Column: 41598_2023_30892_MOESM3_ESM.xlsx-GSE44770-Unnamed_535
Caption: infection (Fig. 1a and Supplementary 1). Pathway Analysis of upregulated genes showed AGE-RAGE and p5**3**  Supplementary Information 3
Genes (17): APBA2 ARPC1A CEMIP2 CHMP4B DAG1 DOCK7 DOCK9 DRG1 GDF15 IFRD2 ING5 LSM2 PYCR2 RPP14 TMEM14A TOX ZNF519

Column: 41598_2023_30892_MOESM3_ESM.xlsx-GSE44770-Unnamed_536
Caption: infection (Fig. 1a and Supplementary 1). Pathway Analysis of upregulated genes showed AGE-RAGE and p5**3**  Supplementary Information 3
Genes (17): ADM CDK8 DAP3 DGKI DOCK8 DPF3 EEIG2 ELAVL2 FAM81A GUCY1B1 HSPBAP1 NOS1AP RABEP1 SACM1L TTC14 VPS45 XPO7

Column: 41598_2023_30892_MOESM3_ESM.xlsx-GSE44770-Unnamed_537
Caption: infection (Fig. 1a and Supplementary 1). Pathway Analysis of upregulated genes showed AGE-RAGE and p5**3**  Supplementary Information 3
Genes (17): ABCC10 ANXA6 DAGLB EBF1 FKBP5 H2AC6 ISCA2 PDK1 PXK RASA3 RASEF RBM39 REEP5 RPS28 SLC2A6 SORBS1 SPRED1

Column: 41598_2023_30892_MOESM3_ESM.xlsx-GSE44770-Unnamed_538
Caption: infection (Fig. 1a and Supplementary 1). Pathway Analysis of upregulated genes showed AGE-RAGE and p5**3**  Supplementary Information 3
Genes (17): ABCC12 CEBPB CXCL2 H2AC15 H6PD HOXA13 INSIG2 JARID2 LRRTM3 MTRR PDZK1IP1 PTOV1 RASA1 RRM1 SLC6A15 TPP2 ZZZ3

Column: 41598_2023_30892_MOESM3_ESM.xlsx-GSE44770-Unnamed_539
Caption: infection (Fig. 1a and Supplementary 1). Pathway Analysis of upregulated genes showed AGE-RAGE and p5**3**  Supplementary Information 3
Genes (16): ABHD2 ACYP1 CNOT8 COG1 COMP DENND2D EGF FGL2 FUBP3 GLI3 H2AJ HDAC11 HK1 KRT19 RXYLT1 ZFP36L2

Column: 41598_2023_30892_MOESM3_ESM.xlsx-GSE44770-Unnamed_540
Caption: infection (Fig. 1a and Supplementary 1). Pathway Analysis of upregulated genes showed AGE-RAGE and p5**3**  Supplementary Information 3
Genes (17): ADCK1 BMPER CEP68 CPT1B DPM1 H1-2 H2BC12 ITPR2 MPHOSPH9 PLPP2 PPP2R2A RAB5A RCC1L TAF11 TMEM107 TRIM9 ZFP36L1

Column: 41598_2023_30892_MOESM3_ESM.xlsx-GSE44770-Unnamed_541
Caption: infection (Fig. 1a and Supplementary 1). Pathway Analysis of upregulated genes showed AGE-RAGE and p5**3**  Supplementary Information 3
Genes (15): ALDH3A2 ATM ATP1A1 BCL2L1 BRD2 CHL1 DLC1 GOLPH3 KLF12 MFSD1 NRCAM RASAL2 SEMA3E TMEM123 XRN2

Column: 41598_2023_30892_MOESM3_ESM.xlsx-GSE44770-Unnamed_542
Caption: infection (Fig. 1a and Supplementary 1). Pathway Analysis of upregulated genes showed AGE-RAGE and p5**3**  Supplementary Information 3
Genes (17): ABCC5 AK5 CAPZA2 CC2D1B GARNL3 ITPK1 KATNAL1 LIN9 LMO1 MAN2A2 MCM7 PLN PPP2R1A RRAGD TEF TIMELESS USP48

Column: 41598_2023_30892_MOESM3_ESM.xlsx-GSE44770-Unnamed_543
Caption: infection (Fig. 1a and Supplementary 1). Pathway Analysis of upregulated genes showed AGE-RAGE and p5**3**  Supplementary Information 3
Genes (17): ABCC1 CD109 CEP68 CRYZL1 FAIM2 FAM131A FEN1 FTH1 H2AX LARGE1 MATR3 NR2C2 PHF21A RAB24 RNF13 TCF12 WNT5B

Column: 41598_2023_30892_MOESM3_ESM.xlsx-GSE44770-Unnamed_544
Caption: infection (Fig. 1a and Supplementary 1). Pathway Analysis of upregulated genes showed AGE-RAGE and p5**3**  Supplementary Information 3
Genes (17): AFTPH AXIN1 CMIP CRYZL1 LLGL1 LMO2 NR2C1 RASA1 RBM42 RHOBTB1 RPS6KA1 TSLIG1 UBC WASF1 ZC3H10 ZC3H4 ZCCHC8

Column: 41598_2023_30892_MOESM3_ESM.xlsx-GSE44770-Unnamed_545
Caption: infection (Fig. 1a and Supplementary 1). Pathway Analysis of upregulated genes showed AGE-RAGE and p5**3**  Supplementary Information 3
Genes (17): ADPGK BRD1 CDH13 GALNT10 GNA13 KATNIP LTBP4 NBL1 PDE1A POLR2J PPP2R5A SMAD2 TAF7 TBC1D10B TUBB2A WNT5A XPO1

Column: 41598_2023_30892_MOESM3_ESM.xlsx-GSE44770-Unnamed_546
Caption: infection (Fig. 1a and Supplementary 1). Pathway Analysis of upregulated genes showed AGE-RAGE and p5**3**  Supplementary Information 3
Genes (15): ADIPOR2 ANGPT1 ANXA4 B4GALT6 BTBD1 CPSF6 ERCC5 H2AC15 MAPK9 NNT PCDHA12 RPAP1 RTEL1 TKT ZC3H8

Column: 41598_2023_30892_MOESM3_ESM.xlsx-GSE44770-Unnamed_547
Caption: infection (Fig. 1a and Supplementary 1). Pathway Analysis of upregulated genes showed AGE-RAGE and p5**3**  Supplementary Information 3
Genes (17): CHSY1 COG2 CSF2RA DENND2A H2BC17 LMO2 LSP1 PCDHA11 PLXNA2 RABEP2 RNF166 SMAD3 STXBP2 SUGT1 TRPM1 TXNRD1 XPO5

Column: 41598_2023_30892_MOESM3_ESM.xlsx-GSE44770-Unnamed_548
Caption: infection (Fig. 1a and Supplementary 1). Pathway Analysis of upregulated genes showed AGE-RAGE and p5**3**  Supplementary Information 3
Genes (17): CDYL DYNC2I2 FLT3LG GAS7 H2BC1 KLF4 NUAK1 POLDIP3 PPP2R3C R3HDM1 RAB6A RASA3 TCIRG1 TDRD3 TXN ZFP36L1 ZNF800

Column: 41598_2023_30892_MOESM3_ESM.xlsx-GSE44770-Unnamed_549
Caption: infection (Fig. 1a and Supplementary 1). Pathway Analysis of upregulated genes showed AGE-RAGE and p5**3**  Supplementary Information 3
Genes (16): ATP1B1 AZIN1 DPP8 FBLN7 GLA GRAMD1B H3C1 IER5L MYH9 OSBPL9 OXR1 PPL RSPRY1 SAP30L SART3 TMEM174

Column: 41598_2023_30892_MOESM3_ESM.xlsx-GSE44770-Unnamed_550
Caption: infection (Fig. 1a and Supplementary 1). Pathway Analysis of upregulated genes showed AGE-RAGE and p5**3**  Supplementary Information 3
Genes (17): EFHD2 FAM120A LPL MAP4K1 NUAK2 PAX2 RAB10 SCFD2 SMAD7 TAF2 TFPI TMEM131 TMEM9 UBC UTP4 UVRAG ZNF592

Column: 41598_2023_30892_MOESM3_ESM.xlsx-GSE44770-Unnamed_551
Caption: infection (Fig. 1a and Supplementary 1). Pathway Analysis of upregulated genes showed AGE-RAGE and p5**3**  Supplementary Information 3
Genes (17): ATP8B4 CDV3 COL4A2 CTDP1 DEK EMILIN2 H3C1 IPO11 MARCKS MCPH1 NEIL2 NR4A2 THBS2 TMEM179 TP53BP1 TRHDE USP51

Column: 41598_2023_30892_MOESM3_ESM.xlsx-GSE44770-Unnamed_552
Caption: infection (Fig. 1a and Supplementary 1). Pathway Analysis of upregulated genes showed AGE-RAGE and p5**3**  Supplementary Information 3
Genes (17): ATG16L2 CLSPN DLL1 H3C8 KATNAL1 KLF6 MRAS PATZ1 PDXK RAB4A RNMT SCUBE2 SPECC1L TLK1 TOP3A TRRAP WEE1
